Gene lists read by software from the paper's tables and supplementary files (Rummagene). Names were converted to human gene symbols, whatever the organism studied; row order is not kept.

Genes (23): RAB1B, ATP6V1E1, SET, DCTN1, PPP2R1B, ATP5PO, TNIK, CAMK2A, CBX3, PCBP1, MYH11, TPM3, PEX6, H4C9, FLNA, CAMK2B, HNRNPH3, TFG, CAMK2G, HSPA1A, CAMK2D, PCBP2, STAT1
Column: 1471-2164-8-380-S3.xls-Tensor_Analysis-Unnamed_1
Caption: The Tucker**3**  Additional file 3Tensor Analysis Data. Contains outliers detected by choosing the GeneIDs outside the 95% confidence ellipse. Each GeneID is accompanied by its symbol, name, and the counts of distinct proteins found in the six samples (hMSC, OS-hMSC, col-hMSC, FN-hMSC, hOST, and LN5-hMSC)  Click here for file

Genes (64): DYNLL1, ATP1B3, AKR1C3, TFG, ACVR2B, RPL22, CAMK2A, PLOD2, EIF5A2, ATP5PO, BLVRB, TARS1, EIF6, ATP2B1, EIF4A2, GPX1, PRDX6, ATP6V1B1, ASNS, EPRS1, FARSB, NEK7, COMT, SOD1, PRDX5, ATP6V0A1, P4HA2, THBS1, FN1, SOD2, PHGDH, PHOX2A, CAMK2G, AKR1C1, EIF5A, EIF4A1, NDUFAB1, EIF2S3, PRDX2, PRDX1, NPM1, SERPINE2, SSB, EIF2S1, CAMK2D, ATP6V1E1, COX6B1, AKR1C2, ACADVL, GLUD2, P4HA1, ATP5PF, TPM3, VTN, CAMK2B, GRHPR, GPI, COL5A1, ATP6V1B2, ATP2B4, PECR, EIF3D, UQCRC2, P3H3
Column: 1471-2164-8-380-S2.xls-Directed_Component_Analysis-Unnamed_3
Caption: can see that the following categories primarily characterize the route from hMSC to hOST: **2**  Additional file 2Directed Component Analysis Data. Gene ontologies, GeneIDs, symbols, names, and distinct protein counts for the six samples (hMSC, OS-hMSC, col-hMSC, FN-hMSC, hOST, and LN5-hMSC)  Click here for file

Paper: PMC2148065
